Paper: PMC13655920
Gene lists read by software from the paper's tables and supplementary files (Rummagene). Names were converted to human gene symbols, whatever the organism studied; row order is not kept.

Column: v1.xml-Table_6-Gene_gene_family
Genes (5): APEX1, AVP, CAT, PDC, SOD1
